Gene lists read by software from the paper's tables and supplementary files (Rummagene). Names were converted to human gene symbols, whatever the organism studied; row order is not kept.

Genes (40): TGFBR1, MAPK14, AKR1C2, HPRT1, PPIA, CTSS, TNK2, CSNK2A1, LTA4H, LCK, GSK3B, PIM1, RRM1, CDK2, PKM, TOP2A, MPO, REN, CHEK1, PGK1, AKR1B1, PPARG, PARP1, RXRA, KDM1A, AKR1D1, FOLH1, SEC14L2, DHFR, ACADM, PDE4B, FABP6, MMP13, NMRK1, GLTP, NOS2, RARA, CA2, ACHE, PDE5A
Column: mmc2.xlsx-Sheet1-Unnamed_5
Caption: Table S2. Results of reverse virtual screening for icaritin targets, Related to STAR Methods

Paper: PMC9460166
